Paper: PMC11385559
Source: Rummagene, which extracts columns of genes from supplementary tables. Genes are given as human symbols even where the study used another organism, and not in the table's order.

Column: 41467_2024_Article_52025.nxml-Table_2-Nearest_Gene
Genes (6): MAPT MOBP RUNX2 SLCO1A2 STX6 TNXB

Column: 41467_2024_Article_52025.nxml-Table_3-Locus
Genes (14): BTNL2 C4A FLOT1 HLA-DMB HLA-DPB1 KIAA1614 MOBP MSH5 RPSA RUNX2 STX6 SUPT3H TNXB VILL

Column: 41467_2024_52025_MOESM4_ESM.xlsx-Sheet1-Closest_gene
Genes (118): ABCA13 ABHD16A ACTN4 ADAMTS14 ADAMTS6 AGAP1 AKR1E2 ARL4A ASAH1 ATP6V0A1 BAG6 BAMBI BMP7 BST1 BTNL2 CALN1 CCDC158 CEP85L CNTN1 CNTNAP5 COL24A1 CPNE4 CRHR1 DCUN1D1 DGKQ DRC3 DRG2 DSCAM EFCAB6 EHMT2 FAM171A2 FAM47E FBXO36 FRMD4A GABRG3 GAK GBA1 GCFC2 GCH1 GSDME GYPC H1-10 HAVCR1 HLA-B HLA-DQA1 HLA-DQA2 HLA-DQB1 HLA-DRB1 HMCES IL5RA IMPG2 JARID2 KANSL1 KDM2B KEL KLHL7 KPNA4 KPNA7 L3MBTL4 LAMP3 LARP1B LRP1B LSM7 MAPT MBD3L4 MBD5 MCCC1 MMRN1 MPI MUC19 MVB12B MYO15A MYO1E NSF NTF3 NUCKS1 PALD1 PCDH8 PLCB4 PLEKHM1 POM121L2 PRKAA1 PRKN PROSER1 PRRC2A PRSS16 PSORS1C1 PTPRT RAB29 RAI1 RBMS3 RETREG3 RIT2 SCARB2 SENP7 SLC2A13 SLC41A1 SLC45A3 SMIM15 SNCA SP110 SPPL2C SREBF1 STK39 SUSD3 SYT17 TIAL1 TMEM175 TMPRSS3 TMPRSS9 TOM1L2 TRIM10 TRIML2 TSBP1 TYW5 WDHD1 WNT3 ZBTB20

Column: 41467_2024_52025_MOESM5_ESM.xlsx-Sheet1-Closest_gene
Genes (53): ABCA1 ABCA7 ADAM10 ADAM17 ANK3 ANKH APOE APP BIN1 BLNK CASS4 CD2AP CD33 CELF1 CLU COX7C CR1 CTSB CTSH DSG2 EPHA1 FERMT2 FOXF1 GRN HS3ST5 ICA1 IDUA INPP5D LILRB2 MAF MEF2C MME MYO15A NME8 PICALM PLEKHA1 PRDM7 PRKD3 PTK2B RASGEF1C RBCK1 RHOH SEC61G SIGLEC11 SLC2A4RG SNX1 SORL1 TMEM106B TNIP1 TPCN1 TSPAN14 UMAD1 ZCWPW1

Column: 41467_2024_52025_MOESM12_ESM.xlsx-Figure_2a-Figure_2a
Genes (8): AMPD3 ANK3 MAPT MOBP NFASC RUNX2 SLCO1A2 TNXB

Column: 41467_2024_52025_MOESM12_ESM.xlsx-Figure_2a-Unnamed_13
Genes (45): ARL17A ARL17B ASB16 ATP6V1G2 BTNL2 CAPN8 CCDC6 CRHR1 DENND5A EFCAB13 FAM177B FAM20B FLOT1 HLA-C HLA-DQA1 HSP90AB1 KANSL1 KIAA1614 KPNB1 LINC02210-CRHR1 LRRC37A LRRC37A2 LURAP1L MAPT MARK1 MOBP MPIG6B MRPS18B NRIP3 PLA2G7 PPP1R11 RPSA RUNX2 SLCO1A2 SNRPE SPPL2C ST8SIA1 STX6 SUPT3H SUSD4 TNF TNXB VILL YIPF3 ZNF621

Column: 41467_2024_52025_MOESM12_ESM.xlsx-Figure_4e-Inferno_results
Genes (88): ACBD4 ADAM11 AIF1 ARHGAP27 ARL17A ARL17B ASB16 ATAT1 BAG6 C1QL1 C4A C4B CCDC43 CCHCR1 CFB CRHR1 CSNK2B CX3CR1 CYP21A2 DBF4B DCAKD DDAH2 DHX16 DXO EFCAB13 EFTUD2 EIF1B ENTPD3 FLOT1 FMNL1 FZD2 GFAP GOSR2 GTF2H4 HEXIM1 HEXIM2 HIGD1B HLA-B HLA-C HLA-DMA HLA-DMB HLA-DPB1 HOXB2 ITGA2B KANSL1 KIAA1614 KIF18B KPNB1 LRRC37A LRRC37A2 MAP3K14 MAPT MEIOC MICB MOBP MRPS18B MSH5 MYRIP NMT1 NOTCH4 NPEPPS NSF PLCD3 PLEKHM1 PSORS1C1 RNF5 RPRML RPSA RUNDC3A RUNX2 SCN11A SCRN2 SLC25A38 SPATA32 SPPL2C STH STX6 SUPT3H TBKBP1 TBX21 TMEM101 TMUB2 TTC21A VARS2 VWA7 WDR48 WNT3 ZNF621

Column: 41467_2024_52025_MOESM12_ESM.xlsx-Figure_6-Unnamed_8; 41467_2024_52025_MOESM12_ESM.xlsx-Figure_6-Unnamed_9
Genes (16): C4A FLOT1 HLA-DMB HLA-DPB1 KIAA1614 MOBP MSH5 PLA2G7 RPSA RUNX2 SLCO1A2 STX6 SUPT3H TNXB VILL ZNF621

Column: 41467_2024_52025_MOESM12_ESM.xlsx-Supplementary_Figure_15-Supplementary_Figure_15
Genes (9): C4A HLA-DMB HLA-DPB1 MAPT MOBP MSH5 RUNX2 SLCO1A2 STX6
